Gene lists read by software from the paper's tables and supplementary files (Rummagene). Names were converted to human gene symbols, whatever the organism studied; row order is not kept.

Genes (6): CCK, GABBR2, GCG, KCND3, OPRM1, TRH
Column: mmc1.xlsx-Table_S1-Table_S1_List_of_primer_sequences_used_for_quantitative_real-time_PCR_validation

Genes (121): ABCB11, ACMSD, ACR, ADAMTS12, ADAMTS15, AGTR1, APCDD1L, APOC3, AREG, ARR3, ASPA, ATP13A4, ATRNL1, B3GALT5, BBOX1, BEST4, C7, CA4, CACNG3, CADM2, CCK, CEMIP, CFAP97D1, CHST14, COL28A1, CPZ, CYBRD1, CYP2C18, DNAH10, DNM1, EFCAB11, ESR1, F13A1, F13B, FABP3, FABP4, FABP6, FAM222A, FGB, FMO3, FOXS1, G0S2, G6PC1, GABBR2, GALR2, GCG, GCGR, GFRA4, GRIN2C, GTSF1, HMGCS2, HOXA9, HOXC9, IGF1, IRX6, IYD, KCND2, KCND3, KCNJ16, KCNV1, KIRREL3, LOXL2, LRFN5, LVRN, LYPD6B, MANEAL, MFAP5, NEBL, NEK10, NLGN3, ONECUT1, OPRM1, OPTC, OTOP3, P2RX1, PHEX, PHOX2B, PIANP, PIEZO2, PLIN1, PLXDC1, PPEF1, PPP1R10, PPP1R1A, PRDM14, PRDM16, PRKG2, PRRX1, PTGER3, RAD9B, RBP7, REG4, RIPPLY2, SATB2, SGCG, SLC10A2, SLC19A2, SLC1A6, SLC22A16, SLC23A1, SLC35F2, SLC4A11, SLC5A12, SLC6A18, SLC8A1, SPNS2, SSTR2, STRA8, SUSD2, SV2C, TCF24, THRSP, TMEM132B, TMPRSS7, TMPRSS9, TNNC2, TRH, TRPC7, VPREB3, VWC2, WEE2
Column: mmc1.xlsx-Table_S2-Unnamed_6

Paper: PMC11326888
